Paper: PMC7238733
Gene lists read by software from the paper's tables and supplementary files (Rummagene). Names were converted to human gene symbols, whatever the organism studied; row order is not kept.

Column: 13058_2020_1286_MOESM7_ESM.xlsx-Table_S1-Table_S1_List_of_532_genes_regulated_by_Z-endoxifen_treatment_in_MCF7LR_tumors_compared_to_letrozole-treated_MCF7LR_tumors
Caption: Analysis (IPA®, www.qiagen.com/ingenuity). Briefly, the 532 regulated genes from the Z-endoxifen-treated groups (Additional file **7**)  Additional file 7. List of 532 genes regulated by Z-endoxifen treatment in MCF7LR tumors compared to letrozole-treated MCF7LR tumors
Genes (510): PRSS23 RAD21 TMPO PGK1 ADCY1 WDR76 CCDC110 ABHD11 MAP3K5 GULP1 SEMA3E NTAN1 EGR1 IRX2 MAD2L1 CD44 DHFR MBOAT1 ACSS1 FIBCD1 THAP1 TOGARAM2 RWDD2B AHNAK SIM2 KLHL5 TUBB6 CDCA7 ABCC4 CENPA NBPF1 XTBD1 OLFML3 DTYMK MYBL1 AMOTL1 TSR1 CDC25A TMEM170A RIN2 ANAPC5 SLC25A16 ATP1B1 NECTIN3 PPA2 TBC1D1 UBE2C NEDD1 RAI2 TOP2A MYCL FAM13C TRA2A PRKACB ARL11 KLK3 DCPH1 AGGF1 CDCA2 MYO1B REPS2 RLN2 RNF144B PMAIP1 MITF SPG7 KCTD6 CHD6 DUSP4 C4orf46 PEX13 AK4 PBK RCAN3 IGSF3 UBE2T DKK1 FAM171B FOXP1 TRERF1 PLOD2 UTRN SYTL4 HIPK2 GABBR2 FIGNL1 ABCE1 KISS1R YBX2 MIMS1 PPM1K MREG SFR1 CISH AP1AR HINT3 DUSP1 CDC20B HEMK2 RAD51AP1 COL21A1 ZNF492 ZWILCH RMND1 ID2 AP1S3 EMSY RHOBTB3 BRAP PARPBP ORC1 MAP3K8 POTEM RFC3 SMAD9 ACKR3 FBXO31 ELOVL2 SMOC2 JAK2 CD109 NUP58 ZBTB20 NBEA ANKRD22 BASP1 CEP43 NQO1 SLC22A5 FH MGAT4A TFF3 NMU GABRA1 GABPA SAMHD1 EHF PGM2L1 MCCC2 GRB14 GASK1B IGSF1 ZNF891 RFC5 TYMS FSIP1 MUCL1 NHS MICAL2 ABHD2 FBXO5 LYAR C1orf174 DAB2 SHANK2 MED21 MALRD1 VANGL1 KIF23 ZMAT1 ABCC5 CHAC2 LACTB COXFA4L3 FEN1 IKBIP ITPRID2 SFI1 ITGB6 DDIAS MTUS1 SQLE IGF1R KCND3 ADD3 THRSP TMPRSS3 MND1 FAM76A XRCC4 HIVEP3 CLIC4 OGFOD1 TMEM178A ARHGEF26 GPATCH2 KNL1 VPS50 TMA16 DYRK4 PGR RNF19A CCT2 GINS3 SCNN1G PLEKHM3 H4C8 PTPN13 MICB RPL39L FCRLB PIP CDK1 PIGM RHOBTB1 TPBG IL1R1 FARP1 FOXC1 ATF7 FUT9 LGALS1 HPS3 MPHOSPH6 RHOU CDH11 SMIM14 ATP9A BCAS1 CDC6 NDUFAF4 TXNIP SLC27A6 MSMB UGT2B28 SCLT1 GCFC2 OIP5 NUDT21 NPY1R CYLD BCL10 CDC20 CRABP1 KRT15 DLC1 MAP3K1 RHOA RNGTT TNS3 CHEK1 GMNN DLG5 NTHL1 CCND1 RGS22 FZD1 FREM2 MED28 MSX2 NBPF8 SYNPO2L PLK4 ALG10 DEGS1 HEY2 AOX1 CFAP44 FCMR CHRNA5 YAF2 TTLL5 SAP30 TIFA LRATD1 TPM4 EGR3 TPM3 ELAPOR1 CCNB2 ERBB4 SRSF4 OLFM1 VPS37A SACK1D POGLUT3 CKS1B SFMBT2 ADRB1 ANK3 MIS18A ITPR1 LCOR KIF14 MSH6 CYP26B1 TMED2 NIP7 VPS35 SLC22A15 GIMAP2 TXNDC9 TK1 CROT PNO1 TIMP3 MYOF MED30 ST3GAL5 TCAIM PSPH NIBAN1 CENPQ SHCBP1 CENPM THBS4 SUV39H2 GTF2H2 IL20 GCLM RAD51 GTSE1 TIPIN DNAH14 MMP16 CCNA2 BORA ID3 FHL1 CA2 NDC1 TGFA SGK3 MYB CKS2 AZGP1 CCDC83 MAP2 CRISP3 DEPDC1 SLITRK6 TMEM150C CEP126 UGT2B15 PPID GPALPP1 KRT13 KIF20A STK17A AP1G1 CXCL12 TRIM45 AURKB ZNF704 SOX2 SYNPO2 UTP23 CPE COL12A1 CISD2 DNMBP PTGR1 ELOC BDKRB2 RAB31 NR4A2 FAS ELF5 SASH1 NDRG1 SPC24 ID1 MNS1 SFPQ PEG10 MTFMT C1orf210 SGMS2 LIMCH1 CENPN FBXO22 GAL SPINK4 CPEB4 KNSTRN UTP15 NRIP1 ADRA2A CREB3L2 ANTXR1 NR5A2 MTFR2 PAK2 PRIM2 TIGAR BLVRB VTCN1 DENR AREG IMPA2 AR TMEM107 FGD6 SH3BP4 MFAP3 SIRAL1 MCM10 KIF2A MARCKS TAF1A EGLN1 TIMM8A ABCC3 ITGB8 RAD54B NCAPG KLHL7 ANP32E HMGCS2 BIK DCUN1D1 EPS15L1 PRKX ZNRF1 CA12 BAGE MEGF9 AMIGO2 KCNK2 HSH2D CAPG UGT2B17 WWC3 WDHD1 IKZF2 AP1S2 CDCA8 SPC25 SOCS2 ABCD3 EXOSC3 INSYN2A DTL SLC1A4 PLEKHH1 CEMIP HOPX MATN2 RBL2 NUDCD1 CNOT7 PWWP3B ARLN DIAPH2 ARHGEF37 LDLRAD4 GGH MTRF1 CDKN3 HAUS1 TEKT5 NEK2 FNBP1 PKIB GSAP DPH3 PRKD3 SUSD3 DST ME1 CIP2A ATP8A1 PPFIBP2 TMTC2 C6orf141 SLC39A6 MTFP1 BNIP3 SCAMP1 IGFBP5 RABL3 PDLIM3 PDZK1 WWC1 TP53RK TRIM36 GAN RASGRP1 MYEOV TFPI HS6ST2 ZNF503 NEB SIAH2 STK26 EGR2 NCAM2 NANOG PEX11A IMMP1L PRICKLE2 SH3BGRL EIF4E CALML5 DENND5B NDC80 TNNT1 FAM216A MRPL11 BMP7 KLF5 LRP8 G2E3 PPIF COX11 PIR VAV3 CDC25C APOD EXOSC2

Column: 13058_2020_1286_MOESM8_ESM.xlsx-Table_S2-Table_S2_List_of_660_genes_regulated_by_tamoxifen_treatment_in_the_MCF7LR_tumors_compared_to_letrozole-treated_MCF7LR_tumors
Caption: (Additional file 7) and the 660 regulated genes from the tamoxifen-treated groups (Additional file **8**)  Additional file 8. List of 660 genes regulated by tamoxifen treatment in the MCF7LR tumors compared to letrozole-treated MCF7LR tumors
Genes (623): C9orf72 TBC1D8B SLC22A5 PELI1 EFHB CSTA SDK1 CCNO SMAD7 HPDL CREBRF MALRD1 TNS3 MATCAP2 BANK1 KLK10 AP1S3 RAD21 CAPSL FNBP1 EPHA4 TRA2A PRKAA1 MUC5B GNAS FAM81B SPRY4 CDC20B TPRG1 IRF2BP2 CA12 TMEM178A PATJ N4BP2L2 PRKAA2 MBD5 CAPG PTGFRN TBC1D8 NELL2 NBPF4 ANKRD60 RPAP3 ICA1L ABHD11 KLF6 MECOM SRSF4 RAB3GAP2 ATP6V0A4 HBE1 AP1AR HINT3 SEMA3E MUC16 ZNF827 CAMK2B AMOTL1 SLC22A15 PDE4D IGFBP5 LCOR PLPP1 TBC1D4 TMTC2 AGTR1 MTHFD1 ROPN1L APOD ITPRID2 AGR2 AGGF1 PAQR5 ID1 ST3GAL5 ITGB8 TP63 VANGL1 ANK3 DUSP6 RHOA MTUS1 BASP1 DCAF10 ANKRD22 EYA2 TOB1 AOPEP FKBP10 ALDH3B2 FGD6 PTGER3 CDSN YTHDC1 GAN PGM5 RGS16 SPATS2L LDLRAD4 CFAP276 CHD6 PRKACB PDCD6 CIMAP3 GLRA3 NPEPPS APOBEC3B EFEMP1 TMPO LRRC46 TCEA3 ZNF776 FMO5 CDC42EP3 MARCKS GPX8 IRX2 HTR2C GPR87 RNF144B LRP2BP TMPRSS11E FIGN AMIGO2 KCND3 LRRFIP1 ADD3 CFAP95 DNAH12 LMO3 ISOC1 PPA2 SFMBT2 CDCA7 BHLHE41 MMP10 CDC14B WIPF1 LRRC69 ARID2 TMF1 GYG1 PGAP1 B3GNT5 DLX2 ATP8A1 RSPH1 GIMAP2 CEACAM7 DCUN1D1 MAP1B JAM2 USP6NL CPE LRP1B STON2 RNF32 IFI44L IGFBP4 FMNL2 ZFR NDUFAF4 SACK1D ASPH LAPTM4B SLITRK6 MET PCDH8 FNIP2 PHKA1 BLVRB GREB1 CBLB CFAP20DC GSAP TCEAL1 SYCE3 THRB VAV3 GOLM1 C1orf210 DST RNF19A MAP2 SHISA2 EGR2 CDK2 VPS13C NET1 DPY19L1 NMU BRCC3 PRKRA ONECUT2 ZMYND8 ITGB5 RBM6 RBM15 CFAP70 IMMP1L COXFA4L3 ETAA1 COBLL1 BBX PLXDC2 SHANK2 SLC27A6 PSMG1 RBM22 PLD1 MAOA AREG KLK13 SPG7 SNAP23 ARAP2 COL5A1 MAPT CFL2 MYO5A IL20 FH PKIA DAB2 NBEA SDC1 ABCD3 ZCCHC7 HS6ST2 RABL3 NEB CD44 SYNCRIP NR5A2 SLC7A11 ZNF385B FBXO32 SLC39A6 EXOSC2 CFAP126 LIMCH1 TRIM36 BTC CCNA1 ARPC5 SAXO2 FOXC1 C11orf96 C6orf141 CLGN ZNF638 ARHGAP26 RUNX1T1 PPIF NINJ2 DYNC2I1 FAR2 PGCKA1 PROSER2 HSH2D BMP7 TRIM73 BPTF ENO1 BCAS3 TRERF1 RIN2 NMD3 AHI1 GDPD1 MEIS1 OGFOD1 KLF5 CXCL17 CUEDC1 RDX STC1 ODAD1 MED30 PRSS16 LEF1 COL5A2 RHOBTB3 ACSL1 C6orf62 PCNX1 GPR65 EGLN3 SRPRA CD58 ABCC3 CEMIP SPATA13 HIPK2 SASH1 TXNDC9 MUCL1 MEGF9 KRT15 BCL6 POGLUT3 RGS22 MMP16 ANP32E MGST1 IGSF3 KYNU MALT1 GDPD3 TGFB2 COL6A3 ZBTB1 RHOU FBXO5 LPP RUNX2 CENPN SCNN1G TNNT1 PTPRK CTTN FAS DEPDC1 MYBL1 MATR3 CFAP44 C5orf24 VPS35 DYNLRB2 SELENOP DNAI4 TMEM67 PTPRF TIMP3 KCNU1 OLFM1 MCC GHR GTSE1 ALCAM CXCL8 COCH POU2F3 ELP2 UGT2B28 MMP1 LRATD1 SCG5 TBC1D9 GNA14 SLC24A3 MYCL DRC3 IGSF1 TGFBR1 ACOX1 CDCA2 DAPL1 ABCC4 NME5 KRT7 CYP26B1 EXOSC3 PLPPR5 PODXL LRRN3 LGALS1 KLK11 TP53INP2 PLCXD2 RAPH1 COL4A6 TRIQK NUDT4 PRKCA COL4A5 CYP2U1 CXCL12 IGFBP3 DUSP10 PSMG4 CAMK2D DIAPH2 TMED2 AKAP14 KLHL8 KCNK2 PXDN PPM1K THBS1 PLLP DKK1 MYO6 ELAPOR1 EREG NAALADL2 FAM13C CLDN23 MED23 KITLG HSD17B11 SERPINA6 SFPQ MSMB MAD2L1 SOX2 ACSS3 USP10 C1orf174 CPB1 L1CAM IGF2BP2 CLSTN2 PLEKHH2 COL21A1 HIVEP3 NOTCH2 FBXW7 SBF2 P2RY2 CCDC110 RAPGEF5 CPEB4 HSPB8 RMND1 PRICKLE2 ANXA6 PRNP TFPI2 C2CD3 PLEKHA8 SYNPO2L DCBLD2 GALNT6 NBPF1 IFT70A CA2 RASSF8 ANKRD50 TMED10 NUAK1 TMOD2 AKAP10 RARA ACKR3 IGF1R MCCC2 MAP3K5 VPS37A ATRNL1 ADM GULP1 GLMN CFAP263 PGM2L1 SMAD9 BCAS1 DLG5 EFHD1 GLS GPC4 ADPRH FIGNL1 LIN7A SYNGR3 TTLL5 DUSP4 SAMD12 TGFBR3 TMEM144 XRCC4 MED21 PCDH10 MAP3K1 CDK13 FGFBP2 CAPN2 ZMAT1 NPY1R HSPA8 DENND2C RPGR TLCD5 G2E3 C7orf57 CCNA2 FOXP1 ZNF503 TFPI SPTSSB FGF13 HELLS NHS DLC1 KCNN4 DEGS2 FAM13A RALGAPA2 PLEKHM3 UGT2B17 KIAA1217 HRH1 MITF WWC3 PLCL1 AFF4 PDZK1 EPB41L4A CALML5 IL1R1 MICB SLC40A1 CMYA5 ADGRF4 NAV2 CREB3L2 CAPN8 ABCG2 DNAJB4 NEDD1 SCOC SERPINA1 AR STEAP4 DNAI7 SYBU ELOVL2 PIR PNO1 RCAN3 DCPH1 PLCE1 ARHGAP5 SIAH2 DLX1 C2CD4A CAV2 NPAS3 RNF150 FYB2 EPG5 GRB14 ZBBX RAB31 RGCC TOP6BL MID1 CXCL11 IKZF2 TANC2 CCT2 GPNMB PEX11A ARFIP1 SMIM14 DNAH5 UGT2B15 ACP6 FHL1 TPM4 PPP1R9A RIT1 ADRB1 ARHGEF10 GASK1B RWDD2B SLF1 FHL2 SLC41A2 PDE4DIP PPP1R3C FAM234B SYTL5 PPARA SULF1 WDR33 KIF21A SEL1L3 ENPP3 TRIM59 EGR1 KLHL24 TYMS ARHGEF26 PPM1E GAREM1 ERBB4 ENPP1 COL4A3 MACC1 HSP90AB1 CYLD DCAF7 UGCG SGMS2 LRP2 MGLL TGFA MYEOV GALNT12 MSI2 ELF5 PXMP2 ARRDC4 SPINK4 PPP2R5C PTPRG DCDC2 PACRGL PLCH1 PTPN13 UBE2T EHF TNFSF10 NFIA PIP4K2A CCDC160 CCDC83 ELL2 PTGER4 KLK12 KRT13 PHACTR3
